Paper: PMC2904512
Source: Rummagene, which extracts columns of genes from supplementary tables. Genes are given as human symbols even where the study used another organism, and not in the table's order.

Column: v1.xml-Table_1-Hgnc_symbol
Genes (26): CALM1 CAMK2B CAMK2G CCL23 EGR3 FOSL1 FZD2 FZD8 IL4 IL7 MAPK11 NFATC1 NFATC2IP PDE6C PDE6H PLCB1 PPP3CA PPP3CB PRKCQ PRMT8 RARA RCAN1 RCAN2 RYK SFRP4 WNT5A
